Paper: PMC6839847
Gene lists read by software from the paper's tables and supplementary files (Rummagene). Names were converted to human gene symbols, whatever the organism studied; row order is not kept.

Column: pone.0224900.s008.xlsx-Fig_1F__HALLMARK_INFLAMMATORY-Unnamed_1
Caption: and NFkB signaling as dominant features of UM171 treatment (Fig 1F, S2E Fig and **S1 Table**)  AML5 and CD34+ Transcriptome and single cell RNAseq data.(XLSX)  Click here for additional data file
Genes (157): MMP14, RNF144B, EMP3, GPC3, GABBR1, RIPK2, IRAK2, ITGB8, IRF1, SLC7A1, NMI, NFKB1, CD82, PTPRE, PIK3R5, CD55, NLRP3, SGMS2, RHOG, PTGIR, CDKN1A, SPHK1, TAPBP, EBI3, GNAI3, RTP4, ITGA5, SLC7A2, EIF2AK2, KLF6, ATP2A2, C3AR1, LYN, CD40, PDE4B, CCL2, IFITM1, CCRL2, CCR7, CYBB, INHBA, EDN1, CD70, SELL, GPR132, ICAM1, CALCRL, TLR2, ACVR2A, TNFSF15, ABCA1, ITGB3, ICAM4, P2RY2, ADM, SLC28A2, LPAR1, CD14, CHST2, RGS16, ACVR1B, AHR, GP1BA, PVR, IL18RAP, TNFSF10, IL1B, GCH1, CD69, MXD1, IL10RA, CCL5, IL15, TLR1, TNFSF9, HBEGF, SLC4A4, PTAFR, IFNAR1, CXCL11, FZD5, IL4R, TNFAIP6, CSF1, BEST1, TNFRSF1B, IL15RA, HIF1A, LDLR, EREG, ADRM1, PROK2, LCP2, NOD2, LAMP3, HRH1, MYC, IL1R1, DCBLD2, ABI1, ADGRE1, HAS2, CMKLR1, SLC31A2, IL7R, AXL, ADORA2B, KIF1B, LY6E, TIMP1, IL18R1, BTG2, SLC11A2, IL18, PLAUR, RAF1, NMUR1, OSM, IL1A, BST2, RGS1, F3, CLEC5A, KCNA3, ATP2B1, CXCL8, CD48, PTGER2, CXCL6, RELA, CSF3R, ATP2C1, NAMPT, IFNGR2, PSEN1, IL2RB, P2RX7, SRI, SEMA4D, PTGER4, ICOSLG, P2RX4, STAB1, SLC31A1, GNA15, NFKBIA, TPBG, RASGRP1, C5AR1, LIF, KCNJ2, TLR3, SCN1B, IRF7, SCARF1, GPR183, LCK

Column: pone.0224900.s008.xlsx-Fig_1F__HALLMARK_TNFA_SIGNALING-Unnamed_1
Caption: and NFkB signaling as dominant features of UM171 treatment (Fig 1F, S2E Fig and **S1 Table**)  AML5 and CD34+ Transcriptome and single cell RNAseq data.(XLSX)  Click here for additional data file
Genes (187): INHBA, DUSP5, TLR2, KDM6B, PTGER4, TSC22D1, YRDC, IL23A, F2RL1, MSC, PHLDA2, IFIT2, NINJ1, G0S2, F3, CCL5, PMEPA1, MAP2K3, ABCA1, NFKB2, IL6ST, IL7R, SLC2A3, EHD1, CSF1, TRIP10, JUN, CXCL6, BIRC2, RCAN1, PTX3, PDE4B, EGR1, PLAU, ATP2B1, SPSB1, IL1B, CCL2, MXD1, PTPRE, EGR3, NFIL3, FOSB, SLC2A6, DENND5A, SQSTM1, ACKR3, BCL3, AREG, PLAUR, DRAM1, RIGI, GFPT2, JUNB, RNF19B, PDLIM5, MARCKS, MYC, SLC16A6, EGR2, ZC3H12A, IRF1, TRAF1, BIRC3, PANX1, TNF, NFKB1, NFKBIE, CFLAR, NR4A2, GEM, ZFP36, PTGS2, CEBPB, CCN1, CDKN1A, PER1, DUSP2, CLCF1, TNC, STAT5A, TGIF1, CD69, SNN, SGK1, BTG1, PLEK, TNFAIP6, TUBB2A, GADD45B, PHLDA1, SMAD3, ICAM1, EIF1, KYNU, BHLHE40, EFNA1, SPHK1, CCNL1, GPR183, DUSP1, DUSP4, IFIH1, KLF6, SOD2, HES1, REL, CXCL1, RHOB, NR4A1, TNFSF9, KLF10, IRS2, FJX1, LIF, EDN1, DNAJB4, PLK2, ETS2, BCL6, NAMPT, RELA, BTG3, SERPINB2, TNFAIP8, TNIP2, B4GALT5, PLPP3, LITAF, IER2, RIPK2, LDLR, CXCL11, IER5, TAP1, TNFAIP3, SERPINB8, NFAT5, SDC4, MAP3K8, FOSL2, TRIB1, FUT4, CCND1, BCL2A1, TNFAIP2, PPP1R15A, IL1A, B4GALT1, TIPARP, CXCL2, IER3, ATF3, GADD45A, KLF9, MAFF, IL18, TANK, SAT1, CXCL3, JAG1, PNRC1, RELB, CD44, ICOSLG, NFKBIA, VEGFA, FOS, IFNGR2, KLF2, FOSL1, IL15RA, NFE2L2, CCRL2, BTG2, CD83, ZBTB10, HBEGF, ID2, CEBPD, GCH1, TNIP1, LAMB3, PFKFB3, MCL1, SOCS3, KLF4

Column: pone.0224900.s008.xlsx-Fig_3A_sgEPCR_sig_genes-Figure_4B_transcriptome_AML5_sgAAVS1_vs_sgEPCR_exposed_to_DMSO_or_UM171_24h
Caption: and NFkB signaling as dominant features of UM171 treatment (Fig 1F, S2E Fig and **S1 Table**)  AML5 and CD34+ Transcriptome and single cell RNAseq data.(XLSX)  Click here for additional data file
Genes (1771): UST, OAS1, KIAA1217, KLF7, GNG7, SCUBE1, EME2, PCYT2, BTN3A3, SDHAF3, CST3, TPM4, NR1D1, FOXP2, FCGR2C, VAT1L, RAET1E, ADGRE5, OVGP1, DNPH1, FUCA1, ELOVL6, KCTD12, NOMO3, FCN1, CAPN2, ABCF2, CDCA7, HAVCR2, MAT2A, TMEM65, GATA2, LAS1L, SRSF8, HPDL, ATP6V0D2, FILIP1L, SLA, FOSB, MTURN, LITAF, CDC14B, SYNJ2BP, PALLD, NFKB2, PMP22, PCK2, ALDOC, HOXA7, GSDME, IQSEC2, TNPO2, OTUD1, CDS1, CADM4, MYO15B, CCL3L3, ZNF792, CD53, DUSP14, RNF166, FRY, DKC1, SPATS2, CMAS, ALYREF, CXCL8, METTL9, BCL7A, SPHK1, NBDY, SFMBT2, ACAP3, MBOAT2, CDK18, KIF3C, ARHGEF25, COLQ, HMGN4, PUS7, LSP1, P2RY13, SCD, CD109, PRAME, CREB5, FAM8A1, HERC5, AKR1B1, CTH, RGS13, ARHGEF39, TIMP1, NINL, RESF1, ARHGAP32, RTP4, RBMS2, HNRNPA2B1, B4GALNT1, CD96, M1AP, MYH15, TMEM237, ACSS3, CYP2U1, OXCT1, COQ3, ASRGL1, UBTF, FCHSD2, DMPK, EPDR1, PIR, ANKRD16, FHL1, IQCN, DOCK4, BPNT1, MTSS2, RFX8, EPOR, COL6A1, GIMAP6, TBXAS1, RHOBTB3, TFB2M, GALNT12, HDAC9, UTRN, TMEM263, EGR1, GBP3, MBOAT1, PRMT2, PPRC1, CASP6, ADAM22, PRDM8, SIDT1, STK17B, CGREF1, MMP2, TSPAN9, ATP6V1B2, KCNG2, FMNL2, GJA1, UQCRQ, NFIA, PHOSPHO1, TRIM38, DCHS1, FES, MPO, FBXL5, SEC24D, NAB2, KLC1, TREML2, MS4A4A, PSMA4, PTPN3, SELL, CD83, RGL4, GPR88, CDCA2, SDSL, FBXO17, SVIP, GAS6, CD226, KIF17, RAPGEF4, TFAP4, PI4K2B, TIPARP, HNMT, RSRP1, DEPDC1, SLC9A7, CRISPLD1, TSPAN33, NEGR1, AATF, MXI1, ADRB1, HJURP, CLIC4, CDKL1, PSMB3, BEX3, SAT1, RENBP, CMBL, PLEKHH2, FCGR2A, BAALC, CDC42BPA, PRKACB, ANKLE1, SPATS2L, SIRT7, TNNT1, NCF1, ARK2C, HMGN5, RTN4RL2, XPO5, POPDC3, TMEM201, SLC2A3, TSHZ1, STARD3NL, IL2RG, TXN, P2RY2, ACOT11, TCEAL8, SCARB2, PRKCE, F11R, EMB, SLC18B1, CLDND1, NDUFB3, PSPH, HSD17B12, IL7R, SHC4, DDAH1, ANKRD29, DUSP3, LRRC42, DDIT4, KRT9, CTTNBP2NL, PRSS12, SRD5A3, MYBBP1A, BTN3A2, DOCK3, FCAR, STAP1, ATP6V0E2, IL21R, MICAL1, ARPC4-TTLL3, SLC12A6, ATP2B1, SATB1, FAAH, SH3BP5, PALM, RERE, DENND1A, KIAA0930, ANXA1, PSD4, DECR1, KLHL25, MOB3C, ZBED3, PDGFRA, SLCO5A1, CD82, RRAGC, NUCKS1, DNAJC6, THBD, BTN2A2, LIN28B, RHOB, EZR, PTPRM, HPSE2, DENND4B, BCL2L11, RIN3, SLC16A7, SNRPA, ITGA1, FER1L6, ST3GAL6, PCCA, ATP8B4, GPM6A, CD36, BEGAIN, MINDY2, GSTP1, TRIM6, RPS6KA5, RRP9, STAMBPL1, SIGLEC14, GRK3, SCPEP1, PTAFR, JADE2, OXR1, GM2A, BACE2, IRAK3, AGTRAP, TRIM58, CEMIP2, FUCA2, PLAU, SLC40A1, CCL2, XK, TTC17, SPRY4, RDH11, HEG1, AIFM2, TRANK1, MAP3K15, CALHM2, PDGFA, ZC3H12B, TMEM38A, NAA38, CTSB, SERPINI1, ANKRD22, GIMAP1, DNAJC10, ZDHHC11, PLOD2, EBNA1BP2, PDGFC, EPHX4, KIFC3, ASXL3, SPP1, ATP1B1, SAMD15, PLAGL1, ITGAX, ANKRD42, NCEH1, KIF15, GRHPR, TTLL7, TRIM59, ESPL1, CYP1A1, ITGA2, ERG, SELENOW, DNAH8, SIGLEC5, FAM216A, IMP3, BMP8B, MACC1, GPR180, COA7, CCDC170, DGKZ, RALGPS2, BCL9, MAP3K12, SIGLEC9, DEK, FBXO16, HMGN3, PPFIBP1, OR2W3, SH3TC1, ZNF827, DBN1, XIRP1, CRYZ, PPM1E, PDE7B, EVC, MGAM, NOP16, DHFR, ANXA7, TMEM45A, NCOR2, USP18, HOOK1, LRP11, EXT1, RPL22L1, ICAM1, TLE3, ZNF627, METTL1, PLD6, TAFA2, BAHCC1, PDE4B, LANCL3, DNAAF9, DYRK4, ARHGAP24, MACROH2A2, SFXN3, OLIG1, MYBPC1, GCSAML, PDE4DIP, HMGB3, DHX33, NEMP2, SLC17A5, HP, GCNT2, ATP2C1, RRAS, AMZ1, CETN3, SYTL3, KRT15, NRP1, CCL3, HMMR, MAST4, PRKAR2B, ADGRL3, SH3GLB1, PUS1, CTSV, BSN, TMEM86B, LOXHD1, TCEAL4, LGALSL, DTD1, RASGRF1, TBC1D3L, A2M, NRARP, SEL1L3, B3GLCT, ALDH3B1, VCAN, UBA7, GLYCTK, PIP4P2, JAG1, PTGS1, FAM169A, MRC2, PSAT1, SLC25A19, DZIP1, CCR2, RIPK2, C9orf72, CCDC136, RCAN3, URB1, TTC8, GPI, IFI6, IRX3, MAPRE2, CISD2, VEPH1, DHTKD1, PDLIM2, E2F7, ARHGAP26, UBALD2, MTSS1, FZD7, PI4K2A, FMN1, DIXDC1, MAGI1, IL6R, PPARGC1B, SERPINB2, MRNIP, GEM, PCBP4, DENND6B, CARHSP1, PGM1, LBH, ANXA2, MTA3, TMEM35B, BCL2, PDXP, SHTN1, TRAF1, APOO, TRIM5, ST6GALNAC3, OBSL1, CDAN1, DOCK7, MYBL2, TSC22D3, PPP1R27, NDUFA9, NHERF1, ID2, AKAP19, LDLRAD3, ATP8B2, ARHGEF17, IRF8, ITSN1, HPSE, SMS, MCUB, NABP1, CCL5, B3GNT9, CCDC82, ABLIM3, KPNA5, S1PR3, TUFT1, PARVB, AP1S3, TMEM243, RTL3, CXCR4, SCOC, TSPAN7, MLLT11, LASP1, CHD6, GOT1, CD244, GAB1, DHODH, HCAR3, CFH, TEX15, CAMKK1, PTPRG, RPS6KA2, CIITA, CRY1, HS3ST1, INHBA, FAR2, PERP, STX3, DNAJC18, PSMB1, HGF, TMEM51, AFDN, TBC1D9, SARM1, TICAM2, GPD2, DENND4C, PNO1, ACOT7, ITPR2, LRG1, F5, LMNA, AKAP7, HMGB1, PTGER2, TESPA1, TRIP10, MAP2, IGF2R, ZBTB38, SCHIP1, GLRB, GNB1L, RGS1, MS4A7, MPZL3, LAMP5, BLVRA, DST, SLC15A3, PCLAF, RANBP1, PRSS53, IL33, SAMD9, FTH1, COL4A2, CPXM1, PLEKHA1, FOCAD, RAB39B, KATNAL1, PGRMC1, PAK1, BBX, PA2G4, VWA5A, MPZL1, TIMM21, PECAM1, SCN8A, GINS4, URB2, ORC3, MROH6, TRIB1, CARMIL1, NUCLEOLIN, LPO, KIFC2, CDCP1, SPNS2, MFSD6, ITGAV, THRA, RSAD2, FYN, TET1, FBXO21, EMP3, DDX21, EIF1AY, GABRD, EPB41L1, COPZ2, PLS1, RAVER2, HECA, ARHGEF11, KHNYN, SLX1A, PJA1, GABARAPL1, FKBP7, RND3, ATP11C, GGT5, RNF175, CDC14A, CTSG, MTMR11, COL7A1, LAPTM4B, SGCB, EXOSC7, FAM111A, SLC16A10, CEBPD, AKR1C3, F3, C11orf21, SEMA3E, ABCB10, CD44, POGLUT1, RCAN1, ADAM12, CSPG4, SLC37A2, SRPX, NBPF20, CTSL, FAM171B, DUSP16, NDUFAF2, PPP1R15A, E2F2, MRAS, PXK, B9D1, DAAM1, PTGFRN, SNX15, IDH1, PODXL2, ZSWIM4, H2BC21, HTR7, PRDX6, GALNT18, GNE, STBD1, RHOC, SLC26A2, ANKRD28, PAQR8, CTXN1, PCBD1, ULBP1, SELENOP, DRAM1, DEPTOR, SV2A, SLC37A4, ATF3, SYNPO2L, CRLF2, AHI1, TOMM34, RB1, GSTCD, AKAP13, PELO, CDC42BPG, BICD1, FAM43A, ANO5, MAP9, TCEAL1, HOOK3, CCR7, CLEC7A, PRELID2, VAMP5, IFIT1, CCL4L2, GAL, CUEDC1, TMEM97, TREM1, UCK2, NFIX, LIMK2, SPTA1, HPGD, PIK3R6, TNFAIP6, AKR1C1, CASP1, TPSAB1, TWSG1, DGKG, TPGS2, PECR, CYTH4, GOLM1, FKBP11, KCNN1, EGF, ADAM9, LRP4, CNN2, SSRP1, DZIP3, HIGD1A, LRP1, L3MBTL3, SYCP2L, C12orf75, POLR1G, FGD6, ADD3, SIGIRR, TBC1D8B, TCF4, RNLS, TRIM34, IFI27L2, POLA1, RFNG, ASF1A, CDC25A, MMP14, PSKH2, RRS1, EGR3, ADGRG5, MMRN1, CDKN1A, BTG2, GOLGA8R, DSC2, NCF2, CCDC88A, CYB5D1, ITGAL, AP4S1, TM4SF1, PKIB, SYNE1, SRC, GALNT6, GPR174, AQP9, RSL1D1, DOK3, PDIA5, LGR4, SRGAP2, IRAG1, ME1, ABL2, SLC28A3, POGLUT3, STEAP1, MYB, LURAP1L, SLC10A7, NOP56, BTBD8, RRP12, MIB2, NR4A3, C17orf58, PEAK1, STEAP1B, S100A6, PSMB7, TCN1, PSMG1, IDS, PLXNA3, ZNF618, KAZALD1, ETV5, SAMSN1, WDR43, CD48, DDX54, SYT11, NEU3, TMEM79, PRPS2, DNAJB5, CSF1, INSIG1, MYCL, SEMA3A, CD276, JUND, BRIX1, ASAH2B, SLC4A8, MC1R, RNF182, SCAMP5, PELI2, MSRB2, KLHL5, THBS1, ENG, CYRIA, RINL, MELTF, ERV3-1, PLOD1, GLRX, ULBP2, SLC43A1, ZFP36L2, JUN, EXPH5, SLFN5, FRAT2, ACOX2, MANSC1, RRM2, STARD4, TMEM156, NIT2, HOXA9, MMP19, ACAT2, CNRIP1, B4GAT1, MITF, PSMB2, SFXN4, ALOX5AP, SPINT1, TPRN, EFR3B, APBB2, UGDH, BAZ2B, PLBD2, ENPP2, IL3RA, CCL4, BDH1, CCDC85C, MYH6, MARS2, C1orf21, TCEA3, WDR3, LACC1, HDGF, KDM2B, MAN1A1, ADAM8, PODXL, TCAF1, STS, GNAL, CDC20, HBEGF, PGAM5, POGLUT2, SUV39H2, RNF207, ZC2HC1A, CITED4, VPS9D1, TNFRSF11A, JAK2, SLC7A11, HECW2, FAM13A, FARSB, IGFBP4, PTPRC, PPA2, GIMAP5, RGCC, SVIL, LAMC1, EPHA4, VSIR, FLI1, PRG2, ACKR2, MYC, CAPN6, BCAT1, SGMS2, SCIMP, CAPRIN2, KCTD1, ADGRD1, MCTP1, EPOP, WNT10B, ANKEF1, DSE, INPP4B, ACOT9, GFPT1, LRP12, MCEMP1, GPR3, COCH, TMEM14A, MAPRE3, RTKN2, HSPA1B, IL2RB, KIF21A, IL17RA, CSF3R, PLK2, ICAM2, CHAF1B, SLFN11, CD59, KCNN3, ERAP2, YES1, JAZF1, GPR183, PLAC8, ARID5B, BRD9, SNCA, RAB8B, BRIP1, S100A11, TNFRSF10D, CDYL2, GSTM4, MYBPH, SNTB1, SH2D2A, GNA15, CD86, PIK3CD, MMD, SP140, PTGES3L, FAM114A1, NAT10, CYP1B1, STRIP2, AASS, DNAJC5B, IER3, PTX3, GAREM2, LRFN4, RAB11FIP1, RTN1, TMEM233, MTMR1, CAP2, CLTCL1, FIBP, GPAT3, KLRG1, RTL8B, MOB3B, FANCI, SERPINB8, PLAUR, CD3D, MX2, FAM107B, OLR1, ZSCAN20, PLCH1, TOP1MT, ADSS1, CYTH1, ECHDC3, AGRN, CREM, KHDRBS2, B4GALT6, RASGRP3, CLGN, TMEM60, ABHD3, ALOX5, TRIM69, SLC37A1, SPRED1, ASS1, CD52, SPTAN1, CEBPE, NT5C3B, TTF2, DZIP1L, SLC19A1, PTGS2, ADAMTS14, MAP4K3, ARRDC4, SHMT1, FJX1, GNL3, RGL2, PDCD11, CCDC167, SUPT3H, MCC, OSBPL11, FMO1, COL4A5, DERA, PSEN1, PFKM, MYO1E, TRIQK, C16orf54, EIF2AK2, RBFOX2, KIAA0040, OSBPL9, RASD2, PCNX2, ECM1, DDX51, PNPLA1, ADAM28, RGS19, TLR6, KCNMA1, EGR2, TMBIM1, SCN7A, SLC2A4RG, COL3A1, HIF1A, OAS3, TRIM2, LY9, PLPP1, NPC1, CEP70, MAP1LC3B, TESC, PARM1, CLEC2B, RASL11A, KITLG, TTN, NUDT12, TMSB10, CNN1, C17orf75, SPNS3, PSTK, SLC51A, FST, TM6SF1, RAPGEF2, TRIO, DYNLT3, NIBAN2, DYRK3, ARRDC3, SERINC1, HHLA2, FCER2, CHCHD4, AP2S1, RGMB, RAB40C, FCGR1A, TMEM106C, IL11RA, GBP2, TFR2, HOXB5, RBM47, KLF6, GRINA, NDUFB2, BHLHE40, MIMS2, JUP, PON2, RNASEH2B, TP53I3, PLEC, LY96, FSCN1, SIL1, PSMB6, MSANTD3, KLHL13, JAML, UBAP1L, RNF11, PPARG, PRDX1, YPEL5, SOBP, APEX1, CLEC5A, PCDH12, FAM153A, VEZT, TANC1, DNAAF3, ZNF641, UACA, FSTL3, NT5DC1, COBLL1, CMSS1, CDH7, GPR85, KIF3B, HMOX1, FADS1, DNAJC12, USP12, OSM, LRRC34, STK39, GEMIN5, BNIP3, DDX60L, AMER1, TRIM7, PFN2, GPRIN3, DSG2, SLC16A13, GSG1, GREB1L, PAK1IP1, TAGAP, SLC2A9, HPGDS, NEXN, KYNU, GGA2, CFHR1, ENPP4, RCBTB2, PPP1R14C, C3AR1, FAM161B, SUCNR1, SEMA3D, KIFAP3, MELK, IL18RAP, ASIC1, NRGN, RAB7B, TP53INP1, P2RX7, CATSPER1, TCAF2, TFPI, EPB41L2, SLC25A13, CBFA2T3, TMEM150A, TIE1, FGFBP3, CD79A, LRRK2, F13A1, SGTB, ECI2, HLA-DRB4, SLC7A7, GOLGA8N, BIRC3, GJA3, ROR2, SPINK1, SLC17A7, ITGAM, TRIM9, TANC2, KCNA2, TNFSF9, NEK7, ATP10D, MND1, RFLNB, CA8, CDC42EP4, HDAC5, RIDA, KCNE2, SLC22A16, MYO18A, LRRC4, STAR, ENAH, FADS3, TRIM14, RUSC2, IFI44, SPTBN1, MYADM, KIF13A, PTPRO, CDK11A, GNAI1, LGALS12, GATD3, ENTR1, NUMB, GMPR, BABAM1, FAM78A, RAPGEF5, AFF4, LIMA1, KLF2, LPAR5, FBXW10B, RGS2, DMWD, LIPE, KATNAL2, FCGR2B, LTBP2, ABCA9, CR1, CCDC50, ARMC5, ARHGEF9, JAKMIP2, ZNF395, ZFYVE16, PLPPR3, PROCR, ZNF354B, LACTB, CREBL2, IFI16, TUBA4A, ZMYND19, MYH9, CTSO, SLAMF7, TK1, ESCO2, ZFP36, UBE2H, KAT2A, AGPAT4, GHR, ZNF783, NLRP1, PPP1R10, SLC15A2, CTNNAL1, GZMB, PHGDH, KL, ATP5MC1, KRT13, HRH4, CBR3, ANP32E, XYLT2, ANTXR2, OPTN, MYO7B, KLF10, TPST1, FABP5, TAF9B, REXO4, ASB9, PSMD14, HDC, TNFRSF8, RAB17, HSPA1A, ZNF804A, TMEM158, PARP15, CLIC6, CIT, REX1BD, SYNC, VWA8, SNTB2, ARG2, CPA3, RNF122, ACSM3, GNG11, GSTM1, HNRNPL, KDM7A, TIAM2, CLDN15, SCRN1, ENPP3, DIAPH3, LPXN, CD55, BANK1, RASSF8, KNOP1, PROS1, TNFSF13B, SIK1, AK4, KATNB1, KAZN, LHFPL6, ATP5MC3, HTATIP2, STX1B, MAGEF1, GIPC1, PARP9, SGK1, GNG4, PHF21A, CTPS1, CD22, MALT1, CDH24, PTPN22, PTPN14, TCEAL9, NCKAP5L, KBTBD11, SLAMF1, AIRIM, MYEF2, SH3PXD2B, STON1, FAABTP, ATAD2B, DNASE2, SLC29A1, KDM6B, BPI, SKIL, DPEP1, FSTL1, UNG, PGAP4, NUFIP1, PLXDC2, UTP14A, TUB, PSMC3, ELOVL2, CALU, GPR84, CNNM1, STK3, COX7A2, TUBB3, ZNF697, CSRNP2, FXYD6, ERLIN1, CHPF, MS4A6A, ABCB9, RBM43, CMC1, DNAH1, SLC9A9, SESN3, C5orf34, ASB2, ACY1, ATG16L2, LTK, MIPOL1, GLO1, TMEM221, S100A4, SLC8A1, FAM222A, PKD2, DDN, ANGPT1, MATCAP1, AMOTL1, PGCKA1, LRBA, SPC24, PLIN2, LRP10, GPR157, IFFO1, NXPE3, TANK, FSD1, FAM117A, CKAP4, G6PC3, NEK8, NAGA, SCD5, RASAL2, RASSF4, PLA2G4A, HK1, TLCD4, LFNG, UCP2, SGF29, CD69, PDIA4, TTC33, CDK20, AGK, RPA3, GRAMD4, ADGRV1, MREG, NOLC1, NR5A2, RANBP6, KCTD21, RNASE6, ST3GAL5, DNAJC15, MPPED2, SOD1, QPCT, HSPA6, PLCB1, ZNF487, NFU1, TXNIP, GPHN, LAIR1, STXBP5L, DRC8, FKBP3, HAAO, CCNG2, USP53, EPSTI1, ZNF609, TFDP2, ROBO1, C1orf56, ABI2, CHST7, HVCN1, AIF1, PIMREG, FZD2, ADK, ACOT13, AR, UGT3A2, AHNAK, TBC1D4, NPHP3, CCL20, PSIP1, DLG3, NEDD9, ABHD4, HSD17B4, NDRG2, NR4A2, CAMSAP2, THBS4, UBE2T, NDUFS5, ST6GALNAC4, GPR65, AKAP1, POLR1E, SLC39A8, HIBADH, IFIT5, CPE, MICAL2, CDK14, HACD4, S100A10, COL12A1, APOBEC3B, XRCC6, C19orf38, AHR, SCN3A, PARP14, TNIK, FAIM, TSR1, DMD, FBP1, FGL2, AMPD3, MTMR7, FYB1, GEMIN4, TMOD3, ANKH, PAWR, ACSL1, GAS2L3, DNAJB2, USP27X, GPNMB, GNG12, S100P, CCDC71L, PBX3, HNRNPD, MGST2, NXT1, TUBA1A, PRDX4, ALDH5A1, ITGB7, BST2, SCARB1, SYNPO, OGDHL, SAPCD2, CYTIP, SORL1, SORD, ARL3, MTHFS, RASGRP2, ADGRL1, BMPR1A, TRIM73, PRKCH, PTGR2, CFD, BEX4, IQCE, OXER1, ARMCX6, ARID5A, F2R, NGFR, GLIPR1, LILRB4, SF3A3, SSPN, PRAM1, ACVR1, BDH2, ARFGEF3, VLDLR, GPR35, NDUFB8, WASF1, NRP2, TMEM9, DTWD2, PDLIM7, MBNL3, PEG10, NOG, SMCO4, NFIL3, ZFHX2, NOP14, RHOU, KIAA1549, DDX43, HNRNPA3, MOXD1, SMYD2, MET, SRGAP2C, NCAPG, DPYD, GMDS, ZNF462, HSD17B1, USP11, SLC12A7, SERPINE1, MAP7, TKT, IL1B, ALDH1L2, ANK2, ANTXR1, SAMD9L, TXK, LRRC56, ARHGAP31, SPARC, PTGR3, PDK1, ARHGAP18, MAPK13, DLGAP4, TGFBR3, NOP2, ARMCX3, ADAP1, KCTD7, SERINC2, THEMIS2, IGF2BP2, C1RL, IL27RA, LTV1, SLC41A2, ACAT1, HNRNPDL, IMP4, ABCA1, MTHFD1, HIVEP1, BRD10, TXLNB, ZNF232, TTLL3, PHLDA1, IL1RN, USP40, LACTB2, ALDH1B1, TOMM40L, PAM, EDIL3, TASL, EFNA4, SPSB1, ENTPD1, SLC38A6, ADORA3, ACAD11, MPEG1, MPDZ, MEST, AQP3, RAP2A, CAV1, SH3BGRL2, BCL11A, FRMD4A, CXCL6, ARSG, CDK15, AK8, NPIPB11, LRRCC1, SURF6, ANKRD34A, CPEB4, EXOSC2, MACF1, PAK3, RRP1B, RGPD1, GCSH, ROS1, DHRS9, ILDR2, UPP1, TIFAB, RAPH1, SOAT1, TMEM163, MYOF, MLLT3, ZNF366, JOSD1, SAMD1, CAMK1D, EHD3, ZFP36L1, PPP1R16B, CMTM8, KLF15, OAZ2, MEI1, MARCO, RRM1, FAM81A, VIM, COL27A1, CTSS, EMP1, BATF3, FLT3, GDAP1, POU2F2, TRIM21, FCMR, CD2AP, PKIA, TEX19, BLVRB, GOLGA8O, MST1, CDC42EP1, IPCEF1, ADAP2, CGN, PCED1B, CRACD, SMO, SAMD8, APH1B, NR1D2, PSMD1, SGCE, KIF26B, RIOK1, TSPOAP1, RNF43, ELL2, HSPA13, MAML2, ARL4D, HK3, PLEKHF1, ZNF117, TNFSF14, ZBTB16

Column: pone.0224900.s008.xlsx-Fig_3B_NFkB_targets-Figure_4C_transcriptome_AML5_sgAAVS1_vs_sgEPCR_exposed_to_DMSO_or_UM171_24h___NFKB_target_genes
Caption: and NFkB signaling as dominant features of UM171 treatment (Fig 1F, S2E Fig and **S1 Table**)  AML5 and CD34+ Transcriptome and single cell RNAseq data.(XLSX)  Click here for additional data file
Genes (107): WT1, C4BPA, NOD2, MYC, JUNB, PLCD1, AGER, FCER2, BCL2A1, ICAM1, CD80, TAP1, SOD2, TRAF1, MYB, NFKBIZ, CTSV, BIRC2, NQO1, CD40, TPMT, PTX3, ELF3, IL15, FTH1, LTB, CD69, ENG, PLA2G4A, PSMB9, LGALS3, IL1RN, FAS, CD3G, AGT, IL6, CD44, GSTP1, TNFAIP3, AR, CD74, CXCL2, CD40LG, RELB, REL, FASLG, CCL5, AMH, IER3, TP53, SCNN1A, CD48, OLR1, TRAF2, BAX, B2M, IRF1, IL11, PIM1, PTGDS, CCL4, ABCB1, IL2RA, BCL3, IL15RA, CSF1, CFLAR, CCR7, HMOX1, NFKB1, CXCR5, S100A6, NOS2, VIM, CASP4, TNFRSF21, IL1B, NFKB2, ST8SIA1, CCND1, TGM2, STAT5A, PLAU, SERPINA1, PSMA2, G6PD, NFKBIA, F3, BDKRB1, ARFRP1, CXCL8, TAPBP, GADD45B, OPRM1, CCL2, BCL2L1, CR2, IRF2, PTGS2, PTAFR, SLC2A5, MADCAM1, BCL2, CCL3, CCL20, CD83, TNFRSF9

Column: pone.0224900.s008.xlsx-Fig_S4_secreted_factors_timeco-Unnamed_1
Caption: and NFkB signaling as dominant features of UM171 treatment (Fig 1F, S2E Fig and **S1 Table**)  AML5 and CD34+ Transcriptome and single cell RNAseq data.(XLSX)  Click here for additional data file
Genes (117): XCL2, IL7, IL20, IFNA7, TNFSF18, TGFB2, TNF, TNFSF15, CXCL17, CXCL16, IL24, IL25, CCL15, IFNA5, IL33, IFNW1, TNFSF4, CCL1, CD70, CXCL9, IL17F, CCL25, IL26, TGFB3, IFNA13, TNFSF13, IFNA1, IL17D, IL36RN, CXCL11, IL11, CCL19, IL17B, IL5, CCL3L3, IL15, IFNA2, CXCL10, IL12A, CXCL8, IL10, CD40LG, XCL1, IL1RN, TNFSF8, IL6, IFNA4, TNFSF12, CCL3, IL27, IFNG, IL3, CCL21, TGFB1, IL22, CXCL6, CXCL14, LTA, EDA, IL36G, FASLG, IL1A, CCL16, IL32, IL34, IL23A, CCL8, IL38, CCL17, IFNL3, IL17C, CCL28, IL9, CCL23, IFNB1, CCL22, IL19, TNFSF10, CCL26, CCL24, IFNK, IFNA21, CXCL13, IFNL1, CXCL5, CCL18, CCL5, IL37, CCL27, CXCL3, TNFSF9, IL31, TNFSF13B, CXCL2, IFNL2, CCL3L1, CCL13, CCL4, TNFSF11, CX3CL1, IL18, IL16, IFNA14, IL13, IL12B, IL36A, LTB, IL1B, IL4, CXCL12, IL36B, CXCL1, CCL7, CCL4L2, TNFSF14, CCL20, CCL2
